Paper: PMC8075936
Source: Rummagene, which extracts columns of genes from supplementary tables. Genes are given as human symbols even where the study used another organism, and not in the table's order.

Column: 41440_2019_Article_326.nxml--Gene
Caption: using 3 μg of RNA with SuperScript® III Reverse Transcriptase (Life Technologies). For qPCR, **1**  Primer sequences for qPCRPHD2HO-1ET-1eNOSCOX-2VEGFNLRP3CASP1ASCIL-1βMCP-1RANTESNOX1gp91phoxp47phoxP67phoxNOX4CuZn-SODMn-SODGAPDH
Genes (14): CASP1, CCL2, CCL5, EGLN1, GAPDH, HMOX1, NLRP3, NOS3, NOX1, NOX4, PTGS2, SOD2, STXBP1, VEGFA
